Source: Rummagene, which extracts columns of genes from supplementary tables. Genes are given as human symbols even where the study used another organism, and not in the table's order.

Genes (6): RPS27, RPS19, RPS21, RPS15, RPS17, RPS5
Column: ANIE-64-e202508927-s003.pdf-0-S1

Paper: PMC12363641
